Source: Rummagene, which extracts columns of genes from supplementary tables. Genes are given as human symbols even where the study used another organism, and not in the table's order.

Genes (196): ADAM28 ADK AFF3 BACH2 BANK1 BCAS2 BCAS4 BCL11A BIRC3 BLK CALHM6 CCR7 CD22 CD37 CD40 CD48 CD52 CD55 CD69 CD74 CD79A CD79B CD83 COBLL1 CXCR4 CXCR5 DERL3 EAF2 EEF1B2 EEF1D EEF1G EIF3E ERP29 EZR FAU FCER2 FCMR FCRL1 FCRL5 FCRLA FKBP11 FOXP1 GNG7 HERPUD1 HLA-DMB HLA-DOB HLA-DPB1 HLA-DQA2 HLA-DRA HSP90B1 HSPE1 HVCN1 IER5 IFT57 IRF8 ISG20 JCHAIN JSRP1 KLF2 LIMD2 LTB LY9 MARCHF1 MEF2C MKNK2 MS4A1 MT-ATP6 MT-CO2 MT-CO3 MT-CYB MT-ND4 MZB1 NCF1 NCOA3 NFKBID NIBAN3 NOP53 ORAI2 OSBPL10 P2RX5 P2RY10 PAX5 PIM2 PLAC8 PLPP5 POLD4 POU2AF1 POU2F2 PRDM2 PRDX4 PRKCB RAB30 RACK1 RALGPS2 RASGRP2 RCSD1 RHOH RIPOR2 RPL10A RPL11 RPL12 RPL13 RPL13A RPL14 RPL15 RPL17 RPL18 RPL18A RPL19 RPL21 RPL22 RPL23 RPL23A RPL26 RPL27 RPL27A RPL29 RPL3 RPL30 RPL31 RPL32 RPL34 RPL35 RPL35A RPL36 RPL36A RPL37 RPL37A RPL38 RPL39 RPL41 RPL5 RPL7 RPL7A RPL8 RPL9 RPLP0 RPLP1 RPLP2 RPS10 RPS11 RPS12 RPS13 RPS14 RPS15 RPS15A RPS16 RPS17 RPS18 RPS19 RPS2 RPS20 RPS21 RPS23 RPS25 RPS27 RPS27A RPS28 RPS29 RPS3 RPS3A RPS4X RPS4Y1 RPS5 RPS6 RPS7 RPS8 RPSA RUBCNL SEC11C SEL1L3 SELL SMAP2 SNX2 SP110 SPIB SSR4 STK4 SWAP70 TCL1A TENT5C TMEM107 TMEM156 TNFRSF13B TNFRSF13C TPD52 TSC22D3 TSPAN13 TXNDC5 TXNIP UBA52 UBALD2 UCP2 VPREB3 XBP1 ZCCHC7
Column: 41421_2022_415_MOESM4_ESM.xlsx-B_cell-gene
Caption: 15 cell types in the scRNA-seq dataset (Fig. 1b, c and Supplementary Tables S2, **S3**)  Supplementary Table S3

Genes (905): ABHD5 ABRACL ACAA1 ACAP2 ACOT9 ACSL1 ACSL4 ACTB ACTG1 ACTR2 ACTR3 ADA2 ADAM10 ADAM17 ADGRE1 ADGRE2 ADGRE5 ADPGK AGFG1 AGTPBP1 AGTRAP AIF1 AKIRIN2 ALDH2 ALOX5 AMPD2 ANPEP ANXA2 ANXA5 AOAH AP1S2 AP2S1 APLP2 APOBEC3A AQP9 ARAP1 AREG ARHGAP26 ARHGAP4 ARHGDIA ARHGEF40 ARL4A ARL5B ARL8B ARPC1B ARPC2 ARPC3 ARPC4 ARPC5 ARRB1 ARRB2 ASAH1 ASGR1 ATG16L2 ATG3 ATP13A3 ATP1A1 ATP1B3 ATP2B1 ATP5F1E ATP5MC2 ATP5MF ATP5MG ATP5MJ ATP5PB ATP5PO ATP6AP2 ATP6V0B ATP6V0C ATP6V0D1 ATP6V1A ATP6V1B2 ATP6V1F AZI2 AZIN1 B3GNT5 B4GALT5 BACH1 BAG3 BASP1 BCL2A1 BCL3 BCL6 BID BIN2 BIRC3 BLOC1S1 BLOC1S6 BLVRA BLVRB BNIP2 BNIP3L BRI3 BRK1 BST1 BTF3 BTK C19orf38 C1orf162 C3AR1 C5AR1 C5AR2 C9orf72 CALHM6 CALML4 CAMK1 CAP1 CAPNS1 CAPZA1 CAPZA2 CAPZB CARD16 CARD19 CARS2 CASP1 CASP4 CAST CAT CCDC69 CCDC88A CCL20 CCNI CCNY CCR1 CCRL2 CCT8 CD14 CD300A CD300E CD300LB CD300LF CD302 CD33 CD36 CD37 CD4 CD44 CD48 CD52 CD53 CD55 CD68 CD83 CD86 CD93 CDA CDC42 CDC42EP2 CDC42EP3 CDH23 CDKN1A CDKN1C CEBPB CEBPD CELF2 CFD CFLAR CFP CHD1 CHMP1B CHMP4B CHP1 CHST15 CHSY1 CIMAP1B CKAP4 CKLF CLEC12A CLEC4A CLEC4E CLEC7A CMTM6 CMTM7 CNIH4 CNN2 CNPY3 CORO1A COTL1 COX4I1 COX5A COX5B COX6B1 COX7B COXFA4L3 CPPED1 CPVL CR1 CREB5 CRTAP CSDE1 CSF1R CSF2RA CSF2RB CSF3R CSGALNACT2 CSK CSRNP1 CST3 CSTA CSTB CTBS CTNNB1 CTSB CTSH CTSS CTSZ CUX1 CX3CR1 CXCL16 CXCL2 CXCL3 CXCL8 CYB5R4 CYBA CYBB CYP1B1 CYRIA CYRIB CYTH1 CYTH4 CYTIP DAPP1 DAZAP2 DBNL DDX21 DENND10 DENND3 DENND5A DICER1 DMXL2 DNAAF1 DOCK2 DOCK5 DOCK8 DOK3 DPYD DPYSL2 DSE DUSP1 DUSP6 EAF1 EEF1A1 EEF2 EFHD2 EHBP1L1 EHD1 EIF1 EIF1B EIF2S3 EIF3A EIF3E EIF3F EIF3H EIF3K EIF3L EIF3M EIF4A1 EIF4A3 EIF4E2 EIF4EBP1 ELL2 ELOB EMILIN2 EMP3 ENY2 EREG ETF1 ETS2 ETV6 EVI2A EVI2B FAM110A FAM120A FAU FBP1 FBXL5 FCAR FCER1G FCGR1A FCGR2A FCGR3A FCGRT FCN1 FERMT3 FES FFAR2 FGD2 FGD4 FGL2 FGR FKBP1A FLII FLNA FMNL1 FOSL2 FOXO3 FPR1 FPR2 FTH1 FTL FXYD5 FYB1 G0S2 GABARAP GABARAPL1 GAS7 GBP2 GCA GCH1 GDI2 GK GLIPR1 GLIPR2 GLRX GLUL GMFG GNA13 GNA15 GNAI2 GNAI3 GNAQ GNB2 GNG10 GNG5 GNS GPBAR1 GPCPD1 GPR183 GPSM3 GRB2 GRINA GRK2 GRK3 GRN GSTK1 GSTO1 GSTP1 H3-3A HACD4 HADHA HBEGF HCAR2 HCAR3 HCK HCLS1 HEBP2 HES4 HIF1A HIGD2A HIPK3 HK3 HM13 HMOX1 HNMT HPSE HRH2 HSBP1 HSD17B11 ICAM1 IER3 IER5 IFI30 IFITM2 IFITM3 IFNGR1 IFNGR2 IGSF6 IL10 IL10RA IL10RB IL1B IL1RN IL6R IMPDH1 INSIG1 IPMK IQGAP1 IQGAP2 IQSEC1 IRAK3 IRF2BP2 IRF7 IRF8 IRS2 ISG15 ITGA4 ITGAM ITGAX ITGB2 IVNS1ABP JAML JARID2 JMJD1C JPT1 KCNE3 KCTD12 KDM1B KDM6B KIAA0930 KLF4 KYNU LACTB LAIR1 LAMP2 LAMTOR1 LAMTOR2 LAMTOR4 LAPTM5 LCP1 LCP2 LDLR LFNG LGALS1 LGALS2 LGALS3 LGALS9 LILRA1 LILRA2 LILRA5 LILRB1 LILRB2 LILRB3 LIMS1 LITAF LMO2 LPCAT1 LPCAT2 LRG1 LRP1 LRRC25 LRRFIP1 LRRK2 LSM6 LSP1 LST1 LTA4H LY86 LY96 LYL1 LYN LYPD2 LYPLA1 LYST LYZ M6PR MACROH2A1 MAFB MALT1 MAN2B1 MANBA MAP2K3 MAP3K1 MAP3K2 MAP3K8 MAPK1 MAPKAPK3 MARCHF1 MARCKS MARCO MAT2A MBD2 MBNL1 MBOAT7 MCEMP1 MCL1 MCOLN1 MCTP1 MCUB MED13L MEFV MEGF9 METRNL METTL9 MFSD1 MGAT1 MICOS10 MID1IP1 MKRN1 MNDA MOB1A MOB3A MPEG1 MPP1 MRPL23 MS4A6A MS4A7 MSN MSRB1 MT-CO1 MT-CO2 MT-CO3 MT-ND1 MT-ND2 MT-ND3 MT-ND4 MT2A MTHFD2 MTHFR MTMR11 MTPN MTSS1 MX2 MXD1 MYD88 MYO1F MYO1G MYO9B NAAA NABP1 NACA NADK NAGA NAGK NAIP NAMPT NAP1L1 NAPRT NCF1 NCF2 NCKAP1L NCOA4 NDEL1 NDUFA11 NDUFB1 NDUFB5 NFAM1 NFE2L2 NFIL3 NFKB1 NFKBIA NFKBIZ NICOL1 NINJ1 NLRP3 NOP10 NOTCH2 NPC2 NR4A1 NR4A2 NR4A3 NRG1 NRGN NUDT16 NUMB NUP214 NUP58 OAS1 OAZ1 OGFRL1 OLR1 OSBPL8 OSCAR OSM OTUD1 OXA1L OXSR1 P2RY13 PABPC1 PABPC4 PAG1 PAK1 PAK2 PAPSS2 PARVG PCBP1 PCBP2 PDE4B PDXK PECAM1 PFDN5 PFKFB3 PFN1 PGD PGLS PHACTR1 PICALM PIK3AP1 PILRA PIM3 PLAC8 PLAUR PLBD1 PLCB2 PLCXD1 PLEK PLEKHB2 PLP2 PLSCR1 PLXDC2 PLXNB2 PLXNC1 PNPLA8 PNRC1 POLD4 POLE4 POLR1D POLR1F POMP POU2F2 PPIF PPM1F PPP1CA PPP1CB PPP1R15B PPP4R3A PPT1 PRAM1 PRELID1 PRKACA PRKAG2 PRKAR1A PRKCB PRMT2IP PRNP PRR13 PSAP PSEN1 PSMA4 PSMB10 PSMB3 PTBP3 PTEN PTGER2 PTGS2 PTK2B PTP4A2 PTPN18 PTPN2 PTPN6 PTPRC PTPRE PTX3 PURB PYCARD PYGL QKI RAB10 RAB11FIP1 RAB20 RAB31 RAB32 RAB5C RAB5IF RAB7A RABGEF1 RAC1 RACK1 RAP1B RARA RASGEF1B RASGRP2 RASSF2 RASSF3 RASSF5 RBM3 RBM47 RBMS1 RBP7 RCBTB2 RELT RETN RGS18 RGS19 RGS2 RHOA RHOG RHOQ RILPL2 RIN3 RIOK3 RIPK2 RIPOR2 RNASE6 RNASEK RNASET2 RNF13 RNF130 RNF141 RNF144B RNF149 RNF19B RNH1 RNPEP RP2 RPL15 RPL18A RPL21 RPL22 RPL23 RPL26 RPL27A RPL28 RPL29 RPL32 RPL34 RPL39 RPL4 RPL7 RPS11 RPS13 RPS14 RPS16 RPS17 RPS24 RPS3A RPS4Y1 RPS8 RPS9 RRAS RTN3 RUNX1 RXRA RYBP S100A10 S100A11 S100A12 S100A4 S100A6 S100A8 S100A9 S1PR4 SAMHD1 SAMSN1 SAT1 SCIMP SCO2 SCPEP1 SDCBP SEC11A SECTM1 SELL SELPLG SEPTIN9 SERF2 SERP1 SERPINA1 SERPINB1 SERPINB2 SERPINB9 SGK1 SH2B3 SH3BGRL SH3BGRL3 SH3BP2 SHKBP1 SIGLEC10 SIRPA SIRPB1 SKAP2 SLA SLC11A1 SLC15A3 SLC16A3 SLC24A4 SLC25A37 SLC25A5 SLC25A6 SLC2A3 SLC2A6 SLC31A2 SLC43A2 SLC7A7 SLC8A1 SLCO3A1 SMAP2 SMCO4 SNAP23 SNN SNX10 SNX18 SNX2 SNX27 SOCS3 SOD2 SORL1 SP110 SP3 SPATA13 SPG21 SPI1 SPN SPOPL SQOR SRA1 SRGN SRSF5 SSH2 SSR1 SSR3 STMP1 STX10 STX11 STXBP2 SULF2 SULT1A1 SUPT4H1 SYAP1 SYK SYNGR2 TAF10 TAGAP TALDO1 TAMALIN TBXAS1 TCF7L2 TCIRG1 TESC TET2 TFRC TGFBI THAP2 THBD THBS1 THEMIS2 TIMP1 TIMP2 TIPARP TKT TLE3 TLR2 TLR4 TMBIM4 TMEM123 TMEM154 TMEM167A TMEM170B TMPO TMSB10 TMSB4X TMT1A TNFAIP2 TNFRSF1A TNFRSF1B TNFSF13 TNFSF13B TOM1 TPM3 TPP1 TPT1 TRAPPC5 TREM1 TRIB1 TRIM25 TRIM38 TRMT1 TSPO TYMP TYROBP UBA52 UBAC2 UBE2D1 UBE2D3 UBE2J1 UBE2R2 UBXN11 UCP2 UNC119 UNC93B1 UPP1 UQCR11 UQCRB UQCRC1 UQCRH USP15 USP3 VAMP3 VAMP5 VAMP8 VAPA VASP VCAN VIM VMA21 VMO1 VMP1 VNN2 VPS29 VPS35 VSIR VSTM1 WARS1 WAS WASHC4 WSB1 WTAP XRN2 YBX1 YBX3 YTHDF3 YWHAB ZBTB43 ZBTB7A ZDHHC20 ZEB2 ZFAND2A ZFAND5 ZFP36 ZFP36L1 ZFYVE16 ZNF267 ZNF281 ZNF385A ZNF703 ZSWIM6 ZYX
Column: 41421_2022_415_MOESM4_ESM.xlsx-Monocyte-gene
Caption: 15 cell types in the scRNA-seq dataset (Fig. 1b, c and Supplementary Tables S2, **S3**)  Supplementary Table S3

Genes (525): ACAP1 ACP5 ACTB ACTG1 AHSA1 AKIRIN2 ANAPC16 ANKRD12 ANP32B ANTKMT ANXA6 APBB1IP APOBEC3C APRT AQP3 ARF6 ARHGAP9 ARHGDIB ARID5B ARL6IP5 ARPC1B ARPC2 ARPP19 ATP5F1E ATP5IF1 ATP5MC2 ATP5MG ATP6V0E1 B2M BACC1 BACH1 BATF BAX BBLN BCAS2 BCL11B BCL2 BIRC3 BTG1 BTG3 BUB3 C12orf57 C19orf53 C9orf78 CACYBP CALM1 CALM3 CARD16 CASK CASP1 CASP8 CCDC107 CCDC141 CCDC167 CCM2 CCND2 CCNDBP1 CCNG2 CCNI CCR6 CCT4 CD177 CD2 CD247 CD27 CD28 CD320 CD3D CD3E CD3G CD4 CD44 CD48 CD5 CD52 CD53 CD58 CD7 CD70 CD79B CD82 CD96 CDC42SE2 CDKN1B CDV3 CFL1 CFLAR CHCHD2 CHD3 CHMP2A CHMP4A CHST11 CHURC1 CIB1 CIRBP CKLF CLEC2D CLIC1 CMC2 CNIH1 CNOT6L COMMD6 COMMD7 COPE CORO1A CORO1B COX17 COX5B COX6A1 COX6C COX7A2 COX7C COX8A COXFA4 CRADD CREM CRIP1 CSK CTLA4 CTSC CUL9 CUTA CXCR3 CXCR6 CYCS CYFIP2 CYTIP DDHD1 DDIT4 DDX24 DDX6 DEDD2 DEF6 DIAPH1 DNAJA1 DNPH1 DOCK10 DOK2 DUSP10 DUSP16 DUSP4 EDF1 EEF1D EIF1 EIF3F EIF3H EIF3K ELF1 EML4 EMP3 ENTPD1 EPC1 EPSTI1 ETS1 EVI2A EVL EZR FAM107B FAM177A1 FAM89B FANK1 FAS FAU FGFR1OP2 FLT3LG FMNL1 FNBP1 FOXO1 FOXP1 FOXP3 FRMD4B FXYD5 FYB1 FYN G3BP2 GADD45A GATA3 GBP2 GBP5 GCHFR GLCCI1 GLRX GLS GMFG GNG2 GPBP1 GSPT1 GSTK1 GTF2B GYPC H2AZ2 H3-3B HACD1 HCLS1 HCST HIGD2A HINT1 HLA-A HLA-B HLA-C HLA-E HLA-F HMGB2 HMGN1 HNRNPA1 HNRNPA3 HSP90AB1 HSPA8 HSPD1 HSPE1 HTATIP2 ICA1 ICAM3 ICOS IDI1 IDS IFI27L2 IGFLR1 IKZF2 IL10RA IL1R2 IL2RA IL2RB IL2RG IL32 IL7R IQGAP1 ISCU ISG15 ISG20 ITK ITM2A JAK1 JMY JOSD1 JPT1 JTB JUND KAT2B KIF20B KLF6 KMT2E KRT10 KRTCAP2 LAIR2 LAT LAYN LCK LDHB LEPROTL1 LIME1 LSM8 LSP1 LTA LTB MAF MAGEH1 MDFIC METTL8 MRPL18 MRPL41 MRPS6 MT-CYB MT-ND5 MXD4 MYCBP2 MYL6 MZT2A MZT2B N4BP1 NCF4 NCK2 NCOR2 NDFIP1 NDFIP2 NDUFA11 NDUFA13 NDUFA6 NDUFB8 NDUFV2 NEDD9 NIBAN1 NOL7 NOP10 NOP53 NOP58 NPM1 NR3C1 NSD3 NSMCE3 NUDT5 OCIAD2 OPTN OST4 OXNAD1 P2RY10 PA2G4 PAIP2 PAK2 PARK7 PBXIP1 PCED1B PDCD4 PDCL3 PELI1 PET100 PFN1 PHACTR2 PHLDA1 PHPT1 PHTF2 PIK3IP1 PIM2 PIM3 PIN1 PLP2 PMAIP1 PMVK POLR3GL PPM1G PPP1CA PPP1CB PPP1R2 PRDM1 PRDM2 PRDX2 PRR13 PRRC2C PSIP1 PSMA2 PSMA5 PSMA7 PSMB1 PSMB3 PSMB8 PSMB9 PSMC5 PSMD8 PSME1 PSME2 PTGES3 PTPN22 PTPN7 PTPRC PTTG1 RAB11FIP1 RAB33A RAB9A RAC2 RAN RAP1A RASGRP1 RBM38 RBM8A RCAN3 REL RGL4 RGS1 RHBDD2 RHOF RHOG RHOH RNF145 RNF19A RNF213 RNMT RORA RPL10A RPL11 RPL13 RPL13A RPL14 RPL15 RPL17 RPL18 RPL18A RPL19 RPL24 RPL28 RPL29 RPL30 RPL32 RPL35 RPL35A RPL36 RPL36AL RPL41 RPL6 RPL8 RPLP1 RPS10 RPS15 RPS15A RPS16 RPS19 RPS2 RPS25 RPS26 RPS27 RPS27L RPS28 RPS29 RPS3 RPS4Y1 RPS7 RPSA RSBN1 RTKN2 RTRAF RUNX3 S100A4 SAMD9 SAMSN1 SARAF SBDS SCAND1 SDF4 SEC11C SELENOK SELPLG SEPTIN1 SEPTIN6 SERBP1 SF1 SF3B1 SF3B5 SH2D2A SH3BGRL3 SH3KBP1 SIRPG SIT1 SKAP1 SKP1 SLAMF1 SLC3A2 SMAP2 SMCHD1 SNRPB SNRPB2 SNRPD2 SNRPN SNU13 SOCS1 SOD1 SP100 SPCS1 SPOCK2 SRSF5 SRSF7 SS18L2 STAM STAT1 STAT3 STAT4 STING1 STK17A STK17B STK4 STN1 SUB1 SUMO1 SUMO2 SUSD3 SYF2 SYTL3 TAGLN2 TANK TAX1BP1 TBC1D10C TBC1D4 TBCB TENT5C TERF2IP TIGIT TLE5 TLK1 TMA7 TMEM160 TMSB4X TNFAIP3 TNFRSF18 TNFRSF1B TNFRSF25 TNFRSF4 TNFRSF9 TOMM7 TOP1 TOX2 TPR TRAF1 TRAF3IP3 TRAPPC1 TRIR TSC22D3 TSPYL2 TSTD1 TTC39C TTN TULP4 UBALD2 UBC UBE2B UBE2D2 UBL5 UBXN1 UCP2 UFC1 UGP2 UQCR10 UQCR11 UQCRB USP12 USP15 UXS1 VAMP8 VAV3 WNK1 YPEL3 YWHAB YWHAZ ZBTB24 ZC3H12D ZNF292 ZNF331 ZNRF1
Column: 41421_2022_415_MOESM4_ESM.xlsx-Treg-gene
Caption: 15 cell types in the scRNA-seq dataset (Fig. 1b, c and Supplementary Tables S2, **S3**)  Supplementary Table S3

Genes (541): ACAA2 ACAD11 ACAT1 ACLY ACMSD ACSM2A ACSM2B ADH5 ADI1 ADIRF ADM ADSS1 AGT AHNAK2 AIG1 AK2 AK4 AKAP12 AKR1C3 AKR7A2 ALDH1A1 ALDH3A2 ALDH6A1 ALDOB ALDOC ALPK2 AMACR AMN ANG ANGPTL4 ANKRD37 ANXA2 ANXA4 AOC1 AP1S1 APEX1 APOM AQP3 ARID5B ARLN ARPC1A ARSL ASPH ASS1 ATF3 ATOX1 ATP11A ATP1B1 ATP5MC2 ATP5ME ATP5MK ATP5PD ATP5PF BARX2 BBOX1 BDH2 BEX2 BEX3 BHLHE41 BHMT BHMT2 BICC1 BICDL2 BKGD BNIP3 BNIP3L BOD1 BRI3 BSG C11orf96 C19orf33 C1R C1S C3 CA12 CA9 CAMK2N1 CANX CARHSP1 CAV2 CCDC198 CCDC91 CCL2 CCL28 CCN1 CCND1 CCNG1 CD151 CD24 CD63 CD70 CDCA2 CDH16 CDH2 CDH6 CDHR5 CDK18 CDK2AP2 CDKN1C CEBPD CERS2 CES2 CFAP36 CFAP68 CFB CFDP1 CFI CHCHD10 CISD1 CITED4 CKB CLDN10 CLDN2 CLDN3 CLDN4 CLDN7 CLEC18A CLEC18C CLTRN CLU CMBL CMC4 CNDP2 CNKSR3 CNN3 COA3 COA4 COL23A1 COL27A1 COX20 COX5B COX6C COX7A1 COX7C COXFA4L2 CP CRYAB CRYL1 CRYZ CSRP2 CUBN CXCL14 CXXC5 CYB5A CYB5R3 CYP2J2 CYSTM1 DAB2 DARS1 DDT DEFB1 DEPP1 DMKN DNPH1 DPCD DPP4 DPY30 DSG2 DUSP23 DYNLRB1 DYNLT1 ECH1 ECHDC2 ECHDC3 ECHS1 ECI1 EDF1 EDN1 EEF1A1 EGFR EGLN3 EGR1 EIF4EBP3 ELF3 EMX2 ENO1 ENO2 ENPEP ENPP3 EPCAM EPS8L2 ERGIC1 ERRFI1 ESD ETFB FABP3 FABP7 FAHD1 FAM13A FAM162A FARP1 FAT1 FBXL16 FBXO17 FGB FGG FHL1 FHL2 FOLR1 FTCD FUNDC2 FXYD2 FZD1 GAL3ST1 GALNT14 GAMT GAPDH GATM GCSH GDF15 GEM GLYAT GPI GPX3 GPX4 GRHPR GSTA1 GSTA2 GTF3C6 H1-2 H2AC6 HCFC1R1 HDDC2 HEBP2 HILPDA HINT1 HIPK2 HLA-G HMGN3 HOOK1 HOXC10 HPCAL1 HPN HRH2 HSBP1 HSBP1L1 HSD17B14 HSF4 HSPB1 HSPB8 HYI IER3 IFT22 IGF1R IGFBP3 IL32 IMP3 IMPA2 INSIG2 IRX3 ISOC2 ITGB8 ITM2B KDELR1 KHK KIF12 KISS1R KRT18 KRT8 KSR1 LAMTOR5 LAPTM4A LDHA LDHB LGALS2 LGALS3 LMAN1 LMAN2 LOX LRP2 LRRK2 LTAP1 LY6E MAL MAOB MAP3K13 MCRIP2 MDH1 MDK MET METTL26 MGLL MGST1 MGST3 MICOS13 MIF MIOX MLEC MMP24OS MMP7 MORN2 MPC2 MRPL27 MRPL40 MRPL51 MRPS18B MRPS24 MRPS33 MSRB2 MT1E MT1F MT1G MT2A MT3 MTFP1 MTHFS MUC1 MXI1 MXRA7 MYC MYL6B MZT2A MZT2B NAT8 NDRG1 NDUFA2 NDUFA5 NDUFA7 NDUFAB1 NDUFAF8 NDUFB4 NDUFB7 NDUFC1 NDUFS4 NDUFS5 NEDD4L NEFL NENF NFIA NFIL3 NHP2 NIT2 NMB NME2 NME4 NNMT NOL3 NPM1 NPR3 NPTX2 NR1D1 NR1H4 NRN1 NTPCR NUCKS1 NUDT14 NUPR1 OCIAD2 P4HA1 P4HA2 P4HB PARD6B PATJ PAX2 PAX8 PBLD PCBD1 PCK1 PDLIM1 PDZK1 PDZK1IP1 PEBP1 PERP PFKL PFKP PGAM1 PGF PGK1 PGM1 PGRMC1 PHB1 PHLDA3 PHPT1 PIGP PKM PLAAT3 PLEKHA1 PLEKHA5 PLIN2 PLOD2 PMM1 PMVK PNCK POLR2H POLR2I POU3F3 PPDPF PPP1R16A PRDX2 PRDX3 PRDX4 PRDX5 PRDX6 PRKAA2 PRUNE2 PRXL2A PTGR1 PTPRF PTTG1IP RAB13 RAB17 RAB3IP RACK1 RARRES2 RASSF4 RBP4 RBP5 RBPMS RCN1 REG1A RETREG1 RHOB RIDA RIPK4 RNASE4 RND3 RNF181 RNF186 RNF187 RNF5 RPL24 RPL3 RPL36 RPL7 RPL8 RPLP0 RPS27L RRAD RRAGA RTL8A RTN4 S100A1 S100A10 S100A13 S100A16 SAP30 SCD SDC4 SEC61G SELENOM SERINC2 SERPINA1 SERPINE2 SERPINF2 SERPING1 SERTAD1 SEZ6L2 SH3YL1 SHMT1 SHMT2 SLC16A3 SLC16A4 SLC17A3 SLC22A2 SLC25A4 SLC28A1 SLC2A1 SLC37A4 SLC39A1 SLC3A1 SLC47A1 SLC6A13 SLC6A3 SLC6A8 SMIM24 SMIM26 SMPDL3A SNRPE SNX10 SOD1 SOX4 SOX9 SPAG4 SPATS2L SPINT2 SPP1 SSPN ST13 STC2 STOML2 SYTL2 TBCA TCEA3 TCEAL4 TCEAL9 TCN2 TFPI TFPI2 TGFBI TGM2 TIMM13 TINAG TM7SF3 TMBIM6 TMCC1 TMED4 TMED9 TMEM141 TMEM14C TMEM176A TMEM176B TMEM205 TMEM37 TMEM45A TMEM54 TMEM59 TMEM9 TMEM91 TNFAIP6 TNFRSF12A TNFSF10 TOMM20 TPI1 TPM1 TRAPPC2L TRIP6 TSC22D1 TSPAN1 TSPAN12 TST TSTD1 TUBA1C TUSC1 TXN UGCG UGT2A3 UGT2B7 UQCRB UQCRQ USH1C VCAM1 VDAC1 VDAC2 VEGFA VEGFB VIM VKORC1 WFDC2 YBX3 YWHAE ZNF395
Column: 41421_2022_415_MOESM4_ESM.xlsx-Tumor-gene
Caption: 15 cell types in the scRNA-seq dataset (Fig. 1b, c and Supplementary Tables S2, **S3**)  Supplementary Table S3

Genes (1106): A2M A4GALT AAMDC AASS ABCG2 ABI3BP ABL2 ABLIM1 ACKR1 ACKR3 ACTG1 ACTN1 ACTN4 ACVRL1 ADAM15 ADAMTS1 ADAMTS18 ADAMTS4 ADAMTS9 ADAMTSL1 ADCY4 ADD1 ADGRA2 ADGRG6 ADGRL2 ADGRL4 ADIRF ADM AFAP1 AFDN AFF1 AGRN AHNAK AHNAK2 AHR AIDA AK1 AKAP12 AKR1C3 AKT3 ALDH1A1 AMOTL1 AMOTL2 ANKRD17 ANKRD28 ANKRD50 ANXA2 ANXA3 AOPEP APBB2 APLNR APLP2 APOL1 APOL3 APOLD1 APP APPL1 AQP1 ARAP3 ARC ARHGAP23 ARHGAP29 ARHGAP31 ARHGEF10 ARHGEF12 ARHGEF15 ARHGEF3 ARL2 ARL2BP ARL4A ARL4D ARL6IP1 ARLN ARPC1A ARPC1B ARRB1 ARRDC3 ASAP1 ASAP2 ASPH ASRGL1 ASS1 ATF4 ATL3 ATN1 ATP11C ATP1A1 ATP2A2 ATP8B1 ATRX BAZ2B BCAM BCAP31 BCAR1 BCL2L1 BCL6B BCR BEX3 BHLHE40 BMERB1 BMP1 BMP2 BMP4 BMP6 BMPR2 BNC2 BNIP2 BOC BOK BRD2 BRI3 BST2 BTBD3 BTBD7 C1orf115 C1orf21 C2CD4B C5orf24 C6orf62 C7 CABLES1 CADM3 CADPS2 CALCRL CALD1 CALML4 CALU CAMSAP2 CAMTA1 CANX CAPN2 CAPNS1 CAPZA2 CARHSP1 CASKIN2 CASP10 CAV1 CAV2 CAVIN1 CAVIN2 CAVIN3 CCDC47 CCDC50 CCDC69 CCDC85B CCL14 CCL2 CCM2L CCN1 CCN2 CCPG1 CD109 CD151 CD320 CD34 CD40 CD55 CD59 CD74 CD81 CD93 CDA CDC37 CDC42BPA CDC42BPB CDC42EP5 CDC50A CDH5 CDK17 CDK2AP1 CDKN1A CEBPD CEP112 CEP68 CFH CFI CHD9 CHIC2 CHMP2A CHMP3 CHSY1 CLDN5 CLEC14A CLIC2 CLIC4 CLIP1 CLSTN1 CLSTN3 CLTA CLTC CLU CMIP CMKLR1 CNKSR3 CNN3 CNOT12 CNTNAP3B COL18A1 COL3A1 COL4A1 COL4A2 COL5A2 COL8A1 COPZ2 COX7A1 CPD CPE CPLX1 CPNE2 CPNE8 CPXM2 CRIM1 CRIP2 CRK CRTAC1 CRTAP CSDE1 CSF2RB CSGALNACT1 CSNK1A1 CSRP1 CTBP2 CTDSP2 CTNNA1 CTNNAL1 CTNNB1 CTNND1 CTSF CTSO CTTN CTTNBP2NL CX3CL1 CXCL2 CYB5B CYB5R3 CYP1B1 CYYR1 DAAM1 DAB2 DAB2IP DAG1 DBN1 DCHS1 DDAH2 DDX17 DDX3X DEPP1 DIPK1B DIPK2A DIPK2B DIXDC1 DLC1 DLGAP4 DLL1 DNAJB4 DNAJC10 DNAJC15 DNASE1L1 DNASE1L3 DNM3 DOC2B DOCK1 DOCK4 DOCK6 DOCK9 DOK5 DPYSL2 DPYSL3 DSTN DUSP23 DUSP5 DUSP6 DYNC1H1 DYNC1I2 DYNC1LI2 DYNLL1 EBPL ECE1 ECSCR EDN1 EEA1 EFEMP1 EFNA1 EGFL7 EGLN2 EGR1 EHBP1 EHD2 EHD4 EI24 EID1 EIF2AK2 EIF3I EIF4B EIF4G1 EIF4G2 EIF4G3 ELK3 ELK4 ELN ELOC EMCN EMP1 EMP2 ENDOD1 ENG ENTPD1 EPAS1 EPB41L3 EPB41L4A EPHA2 EPHA4 EPHB4 EPHX1 EPN1 ERAP2 ERG ERMP1 ESAM ETS2 EVA1B EVA1C EXOC3L2 EXOC6 EXT2 F11R F2R FAM107A FAM110D FAM167B FAM171A1 FAM241A FAM3C FAM43A FAM89A FAT4 FBLN2 FBN1 FCHO2 FDPS FERMT2 FEZ2 FGD5 FGD6 FGF2 FGFR1 FIS1 FJX1 FKBP1A FKBP9 FLI1 FLNB FLOT1 FLRT2 FLRT3 FLT1 FLYWCH2 FN1 FNBP1L FNDC3B FNIP2 FOS FOSB FOXC1 FOXO1 FOXP1 FRMD4B FRY FRYL FSCN1 FSTL1 FXYD6 FZD4 FZD6 FZD8 G3BP1 GABARAPL2 GABPA GADD45A GADD45B GALNT1 GALNT10 GARRE1 GAS2L1 GAS6 GASK1B GATA2 GBP4 GFOD1 GFOD2 GFRA1 GIMAP1 GIMAP4 GIMAP6 GIMAP7 GIMAP8 GINM1 GIT1 GJA1 GJC2 GLG1 GLIS3 GNA11 GNA14 GNAI2 GNAQ GNAS GNB1 GNB4 GNG11 GNG12 GNG5 GOLGA4 GOLGB1 GOLIM4 GOLM1 GPM6A GRB10 GRN GSE1 GSN GTF2I GUK1 H2AX HAPLN1 HAPLN3 HAS2 HDAC7 HDGFL3 HDLBP HEBP1 HEBP2 HEG1 HERC2 HES1 HHEX HID1 HIF1A HIP1 HIPK3 HLA-E HLX HMGN3 HNRNPH1 HOOK3 HOXB4 HOXB7 HOXD8 HPCAL1 HSD17B12 HSP90B1 HSPA12B HSPA2 HSPB1 HSPG2 HTRA1 HYAL1 HYAL2 ICA1 ICAM1 ICAM2 ICAM4 ID1 ID3 IFI16 IFI27 IFI44 IFI44L IFI6 IFITM1 IFITM2 IFITM3 IGFBP4 IGFBP5 IGFBP7 IL13RA1 IL1R1 IL33 IL3RA IL6 IL6ST INF2 INMT INPP1 INSR IPO11 IRF2BP2 IRF2BPL IRX3 ITGA3 ITGA5 ITGA6 ITGB1 ITGB4 ITM2B ITPR2 ITPRID2 ITPRIP JAG1 JAM2 JCAD JMJD1C JPH4 JUNB JUP KALRN KANK1 KANK3 KBTBD2 KCNIP4 KCTD12 KDELR1 KDELR2 KIF13A KIF1C KIF5B KIF9 KIFC3 KLF10 KLF2 KLF4 KLF7 KLF9 KPNB1 KTN1 LAMA4 LAMA5 LAMB1 LAMB2 LAMC1 LAMP1 LAP3 LAPTM4B LDB2 LDLRAD3 LEPR LEPROT LGALS9 LHFPL6 LHX6 LIFR LIMA1 LIMCH1 LIMS1 LIMS2 LMCD1 LMNA LMO2 LPAR6 LPCAT4 LPP LRATD2 LRMDA LRP5 LRRC32 LRRC8A LRRC8C LTBP2 LTBP3 LTBR LTC4S LUZP1 LY96 LYL1 MACF1 MAFF MAGI1 MALL MAN1A1 MANSC1 MAP3K11 MAP3K3 MAP4 MAP4K4 MAPK11 MAPK12 MAPK3 MARCHF2 MARCKS MARCKSL1 MARVELD1 MAST4 MATN2 MBNL2 MCFD2 MDFI MDFIC MDK MECOM MEDAG MEF2A MEF2C MEIS2 MET MFNG MGP MGST2 MGST3 MID1 MIDN MIMS2 MKLN1 MMP2 MMP28 MMRN1 MMRN2 MOB2 MPDZ MPRIP MPZL2 MRAS MRTFB MSN MSRB3 MT-ND4L MT2A MTUS1 MYC MYCT1 MYH9 MYL12A MYL12B MYLIP MYO10 MYO15B MYO1C MYO5C MYOF MYRIP NAA10 NALF1 NBDY NCKAP1 NCOA7 NDRG1 NDUFA8 NDUFC2 NECTIN2 NEDD4 NEDD9 NET1 NFAT5 NFE2L1 NFIA NFIB NFIC NFKBIZ NFYB NHERF2 NHSL2 NIBAN2 NICOL1 NID1 NME2 NME3 NNMT NOS3 NOSTRIN NOTCH1 NOVA2 NPAS2 NPDC1 NPR1 NQO1 NR1D1 NR2F1 NR2F2 NR4A1 NREP NRN1 NRP1 NRP2 NT5E NTAN1 NTN4 NUAK1 NUCB1 NUCB2 NUCKS1 NUDT3 NUFIP2 NXN OCIAD1 ODF2L OS9 OSMR PAFAH1B2 PALM PALM2AKAP2 PALMD PAM PARP14 PARVA PARVB PBX1 PCBP2 PCDH1 PCDH12 PCDH17 PCGF2 PCMTD1 PDCD6IP PDCL PDE2A PDE7B PDIA3 PDIA4 PDK4 PDLIM1 PDLIM4 PDLIM5 PDLIM7 PEA15 PEAR1 PECAM1 PGM5 PHACTR2 PHACTR4 PICALM PIEZO1 PIK3C2A PIK3R3 PIM3 PINK1 PIP5K1C PIR PITPNC1 PKP4 PLA1A PLAAT3 PLAC9 PLAT PLCB1 PLCB4 PLCXD3 PLEC PLEKHG1 PLK2 PLOD3 PLPP1 PLPP3 PLS3 PLSCR1 PLSCR4 PLVAP PLXDC2 PLXNA2 PLXND1 PMP22 PNP PODXL POLR2L PON2 POSTN PPFIBP1 PPIC PPM1D PPM1F PPP1R13B PPP1R9B PPP2CB PPP2R1A PPP2R5A PPP2R5E PPP3CA PRCP PRDX1 PRDX2 PREX2 PRICKLE1 PRKAR1A PRKCH PRKCSH PRKD2 PROCR PROS1 PRRG1 PRSS23 PRXL2A PSIP1 PSMB5 PTGDS PTGIS PTMS PTPN12 PTPN14 PTPN5 PTPRB PTPRG PTPRM PTTG1IP PUM1 PXDC1 PXN QKI QSOX1 RAB11A RAB13 RAB2A RAB3C RAB5C RAC1 RAI14 RALGAPA2 RAMP2 RAMP3 RAPGEF3 RAPGEF5 RAPH1 RASAL2 RASIP1 RASSF3 RASSF9 RB1CC1 RBFOX2 RBMS1 RBMS2 RBMS3 RBP1 RBP5 RCAN1 RCN1 RDH10 RDX RELL1 REV3L REXO2 RFK RGL2 RGS16 RGS3 RGS7BP RHOB RHOC RHOJ RIN2 RIPOR1 RNASE1 RND1 RND3 RNF11 ROBO4 ROCK2 RPN1 RPS27L RPS6KA2 RPS6KA3 RRAS RRBP1 RSPO3 RSRP1 RTL8C RTN4 RUNX1T1 S100A10 S100A13 S100A16 S100A6 S1PR1 SAMD5 SASH1 SAV1 SBNO2 SCARB2 SCARF1 SCN1B SCP2 SDCBP SEC14L1 SEC31A SEC61A1 SEC62 SELE SELENOF SELENOM SELENON SELENOW SELP SEM1 SEMA3A SEMA3F SEMA6A SEMA6B SEPTIN10 SEPTIN2 SERBP1 SERINC1 SERINC3 SERPINB6 SERPINE1 SERPINE2 SERPINH1 SESN3 SETX SFT2D2 SH3BGRL2 SH3BP5 SHANK3 SHC1 SHE SHISA3 SHISA5 SHROOM4 SKI SKIL SLC25A25 SLC29A1 SLC2A3 SLC38A2 SLC39A1 SLC3A2 SLC41A3 SLC44A2 SLCO2A1 SLFN5 SLK SMAD1 SMAD5 SMAD9 SMIM14 SMURF2 SNAI1 SNCAIP SNCG SNRK SNTB2 SOCS2 SOCS3 SORBS2 SORBS3 SOX17 SOX18 SOX4 SOX7 SPARC SPARCL1 SPART SPNS2 SPOP SPRY1 SPTAN1 SPTBN1 SPTLC2 SRP14 SRSF4 SSH1 ST6GAL1 STAB1 STAT3 STING1 STK25 STK38L STOM STXBP1 SULF1 SULF2 SUN1 SWAP70 SYNCRIP SYNE2 SYNJ2 SYNPO SYPL1 SYT15 TACC1 TACSTD2 TAGLN2 TAMALIN TANC1 TAOK1 TAOK2 TAX1BP3 TBC1D15 TBCD TCEAL4 TCEAL9 TCF4 TCF7L1 TCIM TCN2 TEAD1 TEK TFF3 TFPI TGFBR2 TGFBR3 TGM2 THBD THBS1 THSD7A TIE1 TIMMDC1 TIMP2 TIMP3 TINAGL1 TJP1 TJP2 TLL1 TLNRD1 TLR4 TM4SF1 TM4SF18 TM7SF3 TM9SF2 TM9SF3 TMBIM1 TMCC3 TMEM109 TMEM14C TMEM150C TMEM179B TMEM184B TMEM204 TMEM205 TMEM245 TMEM248 TMEM255B TMEM273 TMEM35B TMEM43 TMEM47 TMEM50B TMEM59 TMEM70 TMEM88 TMOD3 TMSB10 TMT1A TMTC1 TMTC2 TNC TNFAIP1 TNFRSF10B TNFRSF10D TNFRSF1A TNFSF10 TNPO1 TNS1 TNS2 TNXB TPD52L1 TPM3 TPM4 TPST2 TRAM1 TRIB1 TRIB2 TRIM44 TRIM56 TRIOBP TRIP11 TSC22D1 TSHZ2 TSPAN12 TSPAN14 TSPAN18 TSPAN3 TSPAN4 TSPAN7 TSPAN9 TTC28 TUBB TUBB6 TXN TXNDC5 UGCG UPP1 UTRN VAMP5 VAT1 VCAM1 VCP VEGFC VGLL4 VIM VPS13A VWA1 VWF WARS1 WASF2 WASL WLS WSB1 WWC3 WWP1 WWTR1 XAF1 YBX3 YES1 YIPF3 YPEL2 YWHAE YWHAG ZBTB20 ZBTB38 ZCCHC24 ZEB1 ZFP36 ZFP36L1 ZFYVE21 ZMAT3 ZNF358 ZNF385D ZNF503 ZNF521 ZNHIT1
Column: 41421_2022_415_MOESM4_ESM.xlsx-Endothelium_VCAM1-gene
Caption: 15 cell types in the scRNA-seq dataset (Fig. 1b, c and Supplementary Tables S2, **S3**)  Supplementary Table S3

Genes (647): ABCA1 ABCB8 ABRACL ACER3 ACOT7 ACP5 ACSL4 ACTB ACTR3 ADAM12 ADCYAP1 ADGRE2 ADRB2 AHR AKAP12 AKR1A1 ALDH1A1 ALG13 ALOX5 ALOX5AP ALS2 AMHR2 ANAPC11 ANKRD28 ANKRD9 ANXA1 ANXA11 ANXA4 ANXA7 AP1S2 AP2M1 AP3S1 APOC2 AREG ARHGAP18 ARHGDIB ARHGEF6 ARL2 ARL6IP4 ARL6IP5 ARMCX3 ARMH1 ARPC3 ASAH1 ASRGL1 ATP5F1C ATP5F1D ATP5MC1 ATP5MC2 ATP5MK ATP5PB ATP5PO ATP6AP1 ATP6V0A2 ATP6V0B ATP6V0E1 ATP6V1F ATP6V1G1 ATRAID ATXN10 B4GALT5 BABAM2 BACE2 BANF1 BBLN BEX4 BHLHE40 BIRC3 BLVRA BMP2K BRK1 BST2 BTG2 BTK BZW1 C18orf32 C1orf162 CADPS CALB2 CALM3 CALR CAMLG CANX CAPG CATSPER1 CAVIN2 CCDC71L CCNI CCT8 CD22 CD300A CD33 CD37 CD38 CD44 CD63 CD69 CD81 CD82 CD84 CD9 CD99 CDC42EP3 CDK15 CDK4 CHPT1 CHST2 CIAO2B CIRBP CKLF CLCN3 CLIC1 CLNK CLNS1A CLU CMA1 CMC2 CMPK1 CNBP CNIH1 CNRIP1 COL13A1 COX17 COX5A COX6A1 COX7A2 COX7C COX8A COXFA4 CPA3 CPEB4 CPPED1 CPQ CRBN CREM CSF1 CSF2RB CSNK2B CSRNP1 CSTB CTNNBL1 CTSD CTSG CTTNBP2 CUTA CXCL16 CYCS CYSLTR1 CYSTM1 DAD1 DBI DCXR DDAH2 DDIT4 DDX3Y DEGS1 DENND1B DHRS7 DHRS9 DNAJB9 DNAJC19 DPP7 DRAP1 DTNBP1 DUSP1 DUSP14 DUSP6 DYNLL1 DYNLT5 ECH1 EDEM2 EEF1A1 EEF1B2 EFCAB14 EGR1 EGR3 EIF1AY EIF1B EIF3E EIF3K ELF1 ELL2 EMD EMID1 ERH ESD ESYT1 EXD3 EXOSC8 FAM110A FAM53C FAU FBP1 FCER1A FCER1G FDX1 FHL3 FIS1 FLOT1 FOS FOSB FOSL2 FOXP1 FTH1 FUCA2 FUNDC2 FXR1 FXYD5 G3BP2 GABARAP GABARAPL2 GALC GALNT3 GALNT6 GATA2 GCSAML GDF15 GHITM GLUL GM2A GMPR GNPTAB GPR34 GPR35 GPR65 GPX4 GRAP2 GSTP1 GUSB H3-3B HAX1 HDC HES4 HEXB HEY1 HIF1A HIGD1A HMGN1 HMGN3 HNRNPA2B1 HNRNPH1 HNRNPK HOMER3 HPGD HPGDS HS3ST1 HS6ST1 HSD17B12 HSD17B4 HSP90B1 HSPA5 HYI ID2 IDS IER2 IFITM10 IFITM2 IGFLR1 IL18 IL18R1 IL1RAPL1 IL33R IL4R ILF2 ITM2B ITM2C JUN JUNB JUND KCNH2 KIT KLF2 KLF6 KLRG1 KRT19 LAGE3 LAIR1 LAPTM4A LAPTM5 LASP1NB LAT LAT2 LDHB LEO1 LGALS3 LIF LITAF LMAN2 LMNA LMNB1 LMO4 LPCAT2 LRMDA LRRC75A LSM2 LTC4S LYL1 M6PR MANF MAOB MAPK1 MAPK6 MAPRE1 MAST4 MBOAT7 MCL1 MEAF6 MEIS2 MICOS10 MITF MLPH MORF4L1 MRPL20 MRPL33 MRPL51 MRPS21 MRPS6 MS4A2 MSRA MT-ATP6 MT-CO1 MT-CO2 MT-CYB MT-ND2 MT-ND3 MT-ND4 MYADM MYL12A MYL12B MYL6 NAA10 NAA38 NACA NBDY NCF4 NCOA4 NDFIP2 NDST2 NDUFA13 NDUFAF3 NDUFB1 NDUFB2 NDUFB4 NDUFB5 NDUFC2 NDUFS7 NEDD8 NEK6 NENF NFATC1 NFE2L2 NFE2L3 NFKBIA NFKBID NFKBIZ NICOL1 NIPSNAP3A NME2 NOP10 NPC2 NR4A1 NR4A2 NR4A3 NSMCE1 NTM NTRK1 NUCB2 NUDT1 NUDT14 OAZ2 OCIAD1 OSBPL8 OST4 OSTC OSTF1 P2RX1 P2RY14 PAG1 PAK1 PALM2AKAP2 PAQR5 PARVB PBX1 PCMT1 PDIA3 PDIA6 PEBP1 PEPD PFDN2 PHF20 PHLDA2 PIH1D1 PKIB PLAT PLAUR PLGRKT PLIN2 PLK3 PLPP1 PMP22 POLD4 POMP PPDPF PPIB PPP1CC PPP1R15A PRDX1 PRDX6 PRG2 PRKAR1A PRKCB PRKD3 PRKX PRMT9 PRNP PROCR PRPSAP2 PSMA2 PSMB1 PTGS1 PTGS2 PTMA PTPN6 PTPN7 PVALB PYCARD PYURF QPCT RAB27B RAB32 RAB34 RAC2 RACK1 RALB RARA RARRES1 RASSF5 RBM8A RBMX RCN2 RENBP RGS1 RGS10 RGS13 RGS2 RHBDD2 RHEX RHOBTB3 RHOG RHOH RNASEH2B RNASEK RNF11 RNF130 RPL10 RPL11 RPL12 RPL13A RPL14 RPL19 RPL22 RPL22L1 RPL23 RPL24 RPL30 RPL32 RPL34 RPL35A RPL36AL RPL37A RPL39 RPL5 RPL7 RPL7A RPL8 RPL9 RPS11 RPS13 RPS17 RPS23 RPS24 RPS25 RPS27A RPS27L RPS28 RPS4X RPS4Y1 RPS6KA5 RPS8 RTF2 RTRAF S100A11 S100A4 S100A6 SAMSN1 SARAF SCP2 SDCBP SDF2L1 SDSL SEC11A SEC61B SEC61G SELENOH SELENOK SEMA4A SEPTIN2 SERPINB1 SERPINB6 SFT2D1 SGK1 SH3BGRL3 SIGLEC10 SIGLEC6 SKAP1 SKP1 SLC18A2 SLC25A3 SLC2A3 SLC39A11 SLC44A1 SLC45A3 SLC46A3 SLC4A2 SMIM3 SMYD3 SNU13 SNX3 SNX5 SOCS1 SPART SPCS1 SPCS2 SPECC1 SPINT2 SPNS1 SPRED1 SQSTM1 SRGN SRI SRP14 SRSF9 SSBP1 SSR2 SSR4 ST13 STMN1 STMP1 STOML2 STX11 STX3 STXBP5 STXBP6 SUB1 SUMO2 SUPT4H1 SVIP SVOPL SWAP70 SYAP1 SYPL1 TAGLN2 TAL1 TALDO1 TCEAL4 TDRD3 TENT5A TESC TESPA1 TFG THOC7 TIAM2 TIMP1 TIPARP TM6SF1 TMBIM4 TMED10 TMED2 TMEM14C TMEM154 TMEM176B TMEM220 TMEM230 TMEM255B TMEM258 TMEM273 TMEM50A TMEM59 TMEM9B TMOD3 TNFAIP8 TNFRSF12A TNFSF10 TNIK TOMM6 TPM1 TPM4 TPSAB1 TPSB2 TPSD1 TRAPPC2B TRIM24 TRIR TRMT112 TSC22D1 TSC22D2 TSNAX TSPO TSTD1 TTI1 TUBA1A TUBA1B TUBB TUBB3 TXN TXNL4A TYROBP UBA52 UBA7 UBB UBE2I UBL5 UQCC2 UQCRFS1 UQCRH UTS2 VAMP8 VAPA VAT1 VEGFB VIM VPS28 VPS29 VPS37B VWA5A VWC2 WASHC1 WDR45B WDR83OS YBX1 YWHAE YWHAZ ZC3H12A ZFAND1 ZFP36 ZNF331 ZNRF1
Column: 41421_2022_415_MOESM4_ESM.xlsx-Mast_cell-gene
Caption: 15 cell types in the scRNA-seq dataset (Fig. 1b, c and Supplementary Tables S2, **S3**)  Supplementary Table S3

Genes (240): ABHD5 ACSL1 ACTN1 ACTR3 ADGRG3 ALOX5AP ANP32A AQP9 ARL5B ARLN ARPC5 ARRB2 ATG2A ATP5F1E ATP6V0B ATP6V0C ATP6V0E1 ATP6V1B2 BASP1 BCL2A1 BID BNIP3L BRI3 C5AR1 C9orf72 CAPZA1 CAPZA2 CARD16 CASP4 CCNL1 CCR1 CCRL2 CD53 CD55 CDA CDC42EP3 CDC42SE1 CEBPB CHMP2B CKLF CLEC2B CLEC4A CLEC4E CLEC7A CMTM2 CMTM6 COXFA4L3 CPD CPPED1 CREM CSF3R CSRNP1 CTBS CXCL1 CXCL8 CXCR2 CXCR4 CYP4F3 CYRIB CYSTM1 DDIT3 DDX3X DDX60L DOCK5 DUSP1 EGR3 EIF1B ERO1A ETF1 ETS2 EVI2A EVI2B FCER1G FCGR3B FLOT1 FNDC3B FNIP1 FOSL2 FOXO3 FPR1 FPR2 FTH1 G0S2 GABARAP GABARAPL2 GCA GK GLUL GMFG GNAI3 GNG10 GNG5 GPCPD1 GPR65 H2AC6 H3-3A H3-3B HCAR2 HCAR3 HCLS1 HIF1A ICAM1 IER3 IFI16 IFITM2 IFNGR1 IFRD1 IGSF6 IL1R2 IL1RAP IL1RN IRF2BP2 ISG20 ITGAX ITM2B IVNS1ABP JAML JARID2 KATNBL1 KCNJ15 KDM6B LAMTOR4 LCP1 LCP2 LILRB3 LITAF LPCAT1 LSP1 LST1 LY96 LYN MAP1LC3B MARCKS MBOAT7 MCL1 MIF MME MNDA MTHFS MX2 MXD1 MYL6 N4BP1 NABP1 NAMPT NCF1 NCF2 NFE2L2 NFIL3 NFKBIA NFKBIZ NIBAN1 NINJ1 NOP10 NSMAF NXT1 OSM PAG1 PDE4B PELI1 PHACTR1 PHF20L1 PLAU PLAUR PLEK PNPLA8 PNRC1 PPIF PROK2 PTGS2 PTPRC PTPRE QPCT RAB1A RAB5IF RAB7A RAB8B RBM47 RESF1 RGL4 RGS18 RGS2 RIPOR2 RNASEK RNF13 RNF149 RNF19B RUBCNL RYBP S100A11 S100A12 S100A4 S100A6 S100A8 S100A9 S100P SAMSN1 SAT1 SDCBP SEC14L1 SELENOK SELL SERP1 SERPINA1 SLA SLC25A37 SLC2A3 SMCHD1 SOD2 SORL1 SRGN STX3 SYAP1 TAGAP TALDO1 TDP2 TGM2 TIMP1 TLE3 TMEM154 TNFAIP2 TNFAIP3 TNFAIP6 TNFRSF1A TREM1 TRIB1 TXN TYROBP UBE2B UBE2D1 USP10 USP15 VASP VEGFA VNN2 WIPF1 YPEL3 YPEL5 ZFP36L1 ZNF267
Column: 41421_2022_415_MOESM4_ESM.xlsx-Neutrophil-gene
Caption: 15 cell types in the scRNA-seq dataset (Fig. 1b, c and Supplementary Tables S2, **S3**)  Supplementary Table S3

Paper: PMC9296597 (part 2 of 3)
